Gene lists read by software from the paper's tables and supplementary files (Rummagene). Names were converted to human gene symbols, whatever the organism studied; row order is not kept.

Genes (7): P2RX1 P2RX2 P2RX3 P2RX4 P2RX5 P2RX6 P2RX7
Column: cells-10-02282.nxml--Gene
Caption: displays murine microarray data [144], reporting organ specific and tissue-dependent P2XR expression in MCs (**Table 2**)  P2XR expression in mouse MCs of different tissue origin. Shown are robust multichip average (RMA) normalized values. Data were obtained from the ImmGen consortium [144]P2X1P2X2P2X3P2X4P2X5P2X6P2X7

Paper: PMC8471135
